Paper: PMC9174176 (part 2 of 7)
Gene lists read by software from the paper's tables and supplementary files (Rummagene). Names were converted to human gene symbols, whatever the organism studied; row order is not kept.

Column: 41467_2022_30924_MOESM3_ESM.xlsx-TimeSeries-cluster-2-Unnamed_0
Caption: fluorescence dynamics through the primed-to-naive process, and subjected them to bulk RNA-seq (Supplementary Data **1**)  Supplementary Data 1
Genes (1637): AAAS, AARSD1, AASDHPPT, AATF, ABCA1, ABCB10, ABCC5, ABCF2, ABHD10, ABHD14B, ABHD3, ABT1, ACADM, ACER2, ACOT11, ACSL3, ACTR6, ACVR1, ADAM17, ADAMTS12, ADCK1, ADGRE5, ADISSP, ADRA2C, AFAP1L1, AFG2B, AFG3L2, AGGF1, AGL, AGO1, AIFM2, AIMP1, AIRIM, AK4, AK6, AKAP1, AKAP3, ALDH1L2, ALDH3A2, ALG2, ALG5, ALG9, ALKBH1, ALYREF, AMD1, ANAPC15, ANAPC4, ANKRD28, ANKRD55, ANP32B, ANXA7, AP3B1, AP3M2, AP4E1, AP5M1, APELA, APOBEC3D, APOBEC3F, APOBEC3G, APOC1, APPL1, AQP3, ARF3, ARFGEF1, ARFIP1, ARHGAP11A, ARHGAP18, ARHGAP42, ARIH2, ARL6IP1, ARL8B, ARMC1, ARMC8, ARMH3, ARPC5L, ARRB1, ASAP1, ASAP2, ASXL2, ATAD3A, ATAD3B, ATF6, ATG16L1, ATG3, ATG5, ATG7, ATL2, ATP11C, ATP12A, ATP13A3, ATP2C1, ATP5F1A, ATP5F1B, ATP5F1C, ATP5MC3, ATP5MG, ATP5MJ, ATP5MK, ATP5PB, ATP5PD, ATP5PF, ATP5PO, ATP6V1A, ATP6V1B2, ATP6V1G1, ATP9A, ATXN3, ATXN7, AUH, AUNIP, AURKA, BANF1, BARD1, BAZ1B, BCL10, BCL2L13, BCL7A, BCS1L, BDP1, BIN2, BIRC6, BLOC1S4, BLTP2, BLTP3A, BMI1, BNIP2, BOLA3, BPNT2, BRAP, BRCA1, BRD1, BRD2, BRD8, BRD9, BRI3BP, BRIX1, BRMS1L, BRWD3, BTF3, BTK, BTLA, BUD31, BYSL, C17orf58, C1QBP, C1orf174, C1orf216, C5orf22, C5orf34, C8orf33, C9orf40, C9orf78, CAAP1, CACNA2D1, CACYBP, CANX, CAPZA1, CASP6, CASP7, CASP8, CAT, CBFB, CBX3, CCAR1, CCDC125, CCDC126, CCDC144A, CCDC47, CCNA2, CCNB1, CCNE1, CCNF, CCNL1, CCPG1, CCT2, CCT3, CCT5, CCT6A, CD200, CD2AP, CD320, CD53, CD9, CDC20, CDC23, CDC25A, CDC25C, CDC45, CDC5L, CDCA8, CDCP1, CDHR1, CDK12, CDK7, CEACAM1, CEBPZ, CENPA, CENPS, CENPW, CEP135, CEP15, CEP192, CEP44, CEP72, CEP76, CEP85, CEP95, CEP97, CERT1, CFLAR, CHCHD1, CHCHD2, CHCHD4, CHD1, CHD1L, CHMP4C, CHPT1, CHST15, CHUK, CHURC1, CIAO2A, CIAPIN1, CILK1, CISD1, CKMT2, CKS1B, CLIP1, CLK2, CLN6, CLPB, CLPX, CLSPN, CLTC, CLUH, CMPK1, CMSS1, CNBP, CNEP1R1, CNOT11, CNOT6, CNOT6L, CNOT8, CNR2, CNST, COA6, COA7, COPS3, COPZ1, COQ3, COQ7, COX10, COX11, COX6C, COX7A2L, COX7B, COX7B2, COXFA4, CPAP, CPOX, CPVL, CRAMP1, CREM, CRK, CRKL, CS, CSF2RA, CSPP1, CSTF2, CSTF3, CTH, CUL4B, CUTC, CWF19L1, CYB5B, CYCS, CYP20A1, CYP51A1, CYTH3, DAP3, DARS2, DBF4B, DBR1, DCAF1, DCLRE1A, DCLRE1B, DCP1A, DCP2, DCPH1, DCTN5, DDX21, DDX23, DDX27, DDX39A, DDX43, DDX47, DDX55, DDX56, DENR, DEPDC5, DEPTOR, DERA, DFFA, DHX29, DHX30, DHX37, DHX9, DIP2B, DKC1, DLAT, DLD, DLST, DLX3, DMXL1, DNAJA2, DNAJA3, DNAJB4, DNAJC11, DNAJC15, DNAJC19, DNAJC3, DNAJC7, DNAJC9, DNM1L, DOCK11, DOK3, DPH2, DPH6, DPM1, DPP8, DPPA2, DPPA3, DPY19L1, DRG1, DROSHA, DTL, DUS2, DUS3L, DUSP12, DUSP16, DYNLL2, E2F2, EAPP, ECHDC1, ECHDC2, ECSIT, ECT2, EEA1, EEF1D, EFHD1, EFHD2, EFNA4, EFR3A, EFR3B, EFTUD2, EIF1AD, EIF2A, EIF2B5, EIF2S1, EIF2S2, EIF2S3, EIF3B, EIF3H, EIF3J, EIF3K, EIF3L, EIF3M, EIF4A1, EIF4EBP2, EIF4G1, ELOA, EMC1, EMC8, EMG1, ENOSF1, EPHA10, EPPK1, EPRS1, ERBIN, ERI2, ERVH48-1, ESCO1, ESPL1, ETF1, ETS1, ETV3, EXO1, EXOC6, EXOSC8, EXOSC9, EXPH5, F2RL1, FABP5, FAF1, FAIM, FAM151A, FAM168B, FAM20B, FAM76A, FAM76B, FAM91A1, FARS2, FARSB, FASTKD1, FASTKD2, FASTKD3, FASTKD4, FASTKD5, FBP1, FBXL20, FBXO22, FBXO36, FBXO45, FCHO2, FDFT1, FEM1A, FEN1, FGFR3, FIGNL1, FILIP1, FKBP4, FKBPL, FOXN2, FRAT2, FRG1, FSAF1, FTSJ1, FTSJ3, FUBP3, FUCA1, FUNDC1, FUS, FXN, FXR1, FZD5, FZD8, GAB1, GABRQ, GALK2, GALM, GAR1, GARS1, GAS7, GATB, GBA3, GBE1, GCH1, GDE1, GDF3, GDPD1, GEMIN2, GEMIN4, GEMIN5, GEMIN6, GFM1, GFM2, GHITM, GINS1, GINS3, GK5, GLA, GLO1, GLOD4, GMCL1, GMNN, GNA13, GNL2, GNL3, GNPNAT1, GNPTAB, GOLPH3, GOLPH3L, GON7, GOSR1, GOT2, GPCPD1, GPD2, GPI, GPNMB, GPR107, GPR19, GRB2, GRHL1, GRIN2D, GRM4, GRPEL1, GRPEL2, GRSF1, GSPT1, GTF2A2, GTF2B, GTF2H1, GTF2H2, GTF2H2C, GTF2H3, GTF3A, GTF3C2, GTF3C4, GTPBP6, GTPBP8, GTSF1, GXYLT1, GYPC, H1-0, H2AZ2, HACD2, HADHB, HAPSTR1, HASPIN, HAT1, HAUS3, HAUS4, HAUS8, HAVCR1, HCAR1, HCCS, HDGFL1, HEATR3, HEATR5A, HECTD1, HENMT1, HEXB, HIGD1A, HIPK3, HLA-F, HMGB3, HMGCR, HMMR, HNF4A, HNRNPA0, HNRNPAB, HNRNPF, HNRNPH1, HNRNPL, HNRNPM, HNRNPU, HOOK3, HORMAD1, HOXD13, HP1BP3, HPDL, HPRT1, HSP90B1, HSPA12B, HSPA14, HSPA5, HSPA8, HSPA9, HSPD1, HSPE1, HSPH1, HTD2, HUS1, HUWE1, HYAL4, HYCC2, HYLS1, HYOU1, IARS2, IBTK, ICA1L, ICMT, IDE, IDH1, IDH3A, IDH3B, IFI30, IFRD2, IL6R, ILF2, IMMT, IMPDH2, INCENP, INO80, INSIG1, INSR, INTS7, INVS, IPMK, IPO4, IPO7, IQGAP3, ISG20L2, ISOC1, ITSN1, ITSN2, JADE2, JMY, KANSL2, KAT5, KAT6B, KATNA1, KCNC3, KCTD9, KDM7A, KGD4, KHDC3L, KHSRP, KIAA0232, KIF16B, KIF20A, KIF22, KIF23, KIF9, KIFC1, KLF17, KLF3, KLF4, KLF5, KLHDC3, KLHL18, KLHL24, KMT2C, KNL1, KNSTRN, KPTN, KTI12, L2HGDH, LACTB2, LAMTOR5, LARP1, LARP1B, LARP4, LARS1, LARS2, LBR, LCLAT1, LCOR, LCP1, LDLRAP1, LGR4, LIAS, LIMA1, LIMD1, LIN28B, LIN54, LIPH, LMNB1, LMNB2, LPIN2, LRIG2, LRP4, LRP6, LRPPRC, LRR1, LRRC34, LRRFIP2, LSG1, LSM12, LSM3, LUC7L2, LUZP4, LYAR, LYPLA1, LYRM7, LYSMD3, MAD2L1BP, MAEL, MAGEB2, MAGOH, MAGOHB, MAIP1, MAK16, MALSU1, MAN1A2, MAN1C1, MANEAL, MAP3K4, MAPK14, MAPK1IP1L, MAPRE1, MAT2B, MBD3, MBOAT1, MCM10, MCM2, MCM4, MCMBP, MCRIP2, MCTS1, MCUB, MCUR1, MDM4, MECR, MED1, MED13, MED18, MED20, MED7, MED9, MEIOB, MELK, METTL1, METTL2A, METTL2B, MFN1, MFSD8, MGA, MGLL, MICU2, MIEF1, MIMS1, MINDY2, MIPEP, MIX23, MKKS, MKRN3, MLKL, MOB1A, MORC3, MPC1, MPHOSPH10, MRM2, MRM3, MRPL1, MRPL11, MRPL12, MRPL14, MRPL15, MRPL16, MRPL17, MRPL21, MRPL22, MRPL3, MRPL34, MRPL35, MRPL36, MRPL37, MRPL38, MRPL46, MRPL47, MRPL48, MRPL57, MRPL58, MRPL9, MRPS12, MRPS15, MRPS16, MRPS17, MRPS18C, MRPS2, MRPS21, MRPS22, MRPS23, MRPS25, MRPS30, MRPS31, MRPS35, MRPS7, MRRF, MRS2, MRTO4, MSH3, MSMO1, MT1A, MT1E, MT1F, MT1G, MT1H, MT1M, MT1X, MTFR1, MTFR2, MTHFD1, MTHFD1L, MTIF2, MTM1, MTMR9, MTO1, MTPAP, MTRES1, MTRR, MUC4, MX1, MYBBP1A, MYBL2, MYD88, MYO19, MYO5A, MYSM1, N4BP2, N4BP3, NAA20, NAA50, NANOG, NANP, NAPG, NARS1, NBPF11, NBPF12, NBPF9, NCBP2, NCBP2AS2, NCEH1, NCOA1, NCOA4, NDE1, NDRG3, NDUFA10, NDUFA6, NDUFA9, NDUFAB1, NDUFAF1, NDUFAF4, NDUFAF5, NDUFAF7, NDUFB3, NDUFC2, NDUFS1, NDUFS2, NDUFV2, NEFH, NELFCD, NF2, NFATC2IP, NFRKB, NFX1, NHP2, NIFK, NIP7, NIPA2, NIPAL1, NKD2, NKRF, NLRP12, NLRP2, NME1, NME1-NME2, NMI, NOC2L, NOCT, NOL10, NOL6, NOL7, NOL8, NOL9, NOLC1, NOM1, NOP14, NOP16, NOP2, NOP56, NOP58, NPEPPS, NPIPB5, NPM1, NQO2, NR2C1, NR2C2AP, NRBF2, NRDC, NRN1, NRROS, NSA2, NSD1, NSF, NSMAF, NSRP1, NSUN2, NSUN4, NTMT1, NUBP1, NUCLEOLIN, NUDC, NUDT4, NUDT4B, NUP107, NUP153, NUP155, NUP188, NUP214, NUP42, NUP43, NUP50, NUP58, NUP62, NUP62CL, NUP85, NUP88, NUP98, NVL, NXT1, NXT2, OAT, OAZ1, OMA1, OOEP, OPA1, ORC1, OSBPL11, OSGEP, OTUD4, OTULIN, OXNAD1, OXSM, PA2G4, PABPC4, PAIP1, PAK1IP1, PAK2, PANK3, PAPOLA, PAQR3, PARL, PARN, PARP12, PARP16, PARP2, PATJ, PATL1, PAXIP1, PBK, PCBD2, PCED1B, PCF11, PCGF6, PCMT1, PCMTD2, PCNA, PCNP, PCYOX1, PDCD11, PDCL, PDCL2, PDCL3, PDE12, PDE4A, PDE6G, PDE8A, PDF, PDHB, PDHX, PDPK1, PDS5A, PDSS1, PDSS2, PDXDC1, PDZD2, PELI1, PES1, PFAS, PGAM1, PGAM5, PGD, PGM2, PHAF1, PHAX, PHB1, PHB2, PHC3, PHF11, PHKA1, PHLPP2, PIF1, PIGA, PIGBOS1, PIGW, PIGX, PIK3R4, PIKFYVE, PITPNB, PITPNC1, PKN2, PLAA, PLBD1, PLCB1, PLD1, PLEKHB2, PLK1, PLLP, PLXND1, PMM2, PNISR, PNO1, PNPT1, POC5, POLE2, POLQ, POLR1A, POLR1C, POLR1F, POLR1G, POLR2H, POLR3B, POLR3C, POLR3K, POM121, POP1, POP4, POP7, PPAN, PPARG, PPARGC1B, PPFIA1, PPHLN1, PPIA, PPID, PPIF, PPM1A, PPM1G, PPP1R15B, PPP1R8, PPP3R1, PPP4R3A, PPP4R3B, PPP5C, PPRC1, PPT2, PPWD1, PRDM1, PRDX1, PRDX3, PRDX4, PRELID1, PRELID3B, PRKAA1, PRKAG1, PRKAR2A, PRMT3, PRMT5, PRMT7, PROM1, PRPF18, PRPF19, PRPF31, PRPF4, PRPF6, PRPS1, PRPSAP1, PRSS12, PRUNE2, PSEN1, PSEN2, PSMA6, PSMB6, PSMD12, PSMD13, PSMD14, PSME3, PSME4, PSMG1, PSMG3, PSPC1, PTBP1, PTBP3, PTCD3, PTDSS1, PTGES3, PTP4A1, PTPRJ, PTRH2, PUDP, PUM3, PUS1, PYM1, QARS1, QRICH1, QRSL1, QTMAN, QTRT2, R3HCC1L, RAB15, RAB3B, RAB3GAP1, RAB5A, RAB5IF, RAB6A, RABGGTB, RACGAP1, RAD1, RAD17, RAD51, RAD51C, RAD54L, RADX, RAF1, RALBP1, RALGAPB, RANBP1, RANBP2, RAP1A, RAP2B, RAPGEF6, RAPH1, RARS1, RASA1, RBBP4, RBBP5, RBBP9, RBL1, RBM14, RBM17, RBM19, RBM22, RBM27, RBM28, RBM47, RBM8A, RBMS2, RBMXL1, RC3H2, RCC1, RCC1L, RCN1, RDH13, REEP1, RELL1, RERG, REST, REV1, REXO4, RFC3, RFC4, RFC5, RFK, RFWD3, RGCC, RHNO1, RIF1, RIMKLB, RIMOC1, RINT1, RLIM, RMND1, RMP64, RNASEH1, RNF111, RNF115, RNF125, RNF126, RNF14, RNF17, RNF212, RNF34, RNF38, RNF4, RRM2, RRN3, RRP1, RRP12, RRS1, RSAD1, RSL1D1, RTEL1, RTKN, RTP3, RUFY1, RUVBL1, RWDD1, RWDD4, RXYLT1, SACK1D, SAFB, SAMD8, SAMHD1, SAMM50, SAV1, SBDS, SBNO1, SCAMP1, SCD, SCO1, SCYL2, SDCBP, SDHA, SDHD, SEC24B, SEC63, SEH1L, SELENOF, SELENOI, SELENOT, SENP5, SEPHS2, SERINC5, SERPINB6, SESTD1, SETD2, SETDB1, SETX, SF3B3, SFXN4, SGK1, SGTB, SH2B3, SH2D4A, SH3RF1, SHCBP1, SHLD2, SHMT1, SHQ1, SHROOM3, SIAH1, SKA3, SKP1, SLAIN2, SLBP, SLC12A3, SLC16A10, SLC19A3, SLC23A2, SLC25A16, SLC25A17, SLC25A23, SLC25A3, SLC25A32, SLC25A33, SLC25A44, SLC30A5, SLC30A6, SLC33A1, SLC35A5, SLC37A3, SLC37A4, SLC38A9, SLC49A4, SLC5A6, SLC60A2, SLC66A3, SLC71A2, SLC7A11, SLC8B1, SLC9A1, SLC9A3, SLCO4C1, SLIRP, SLK, SLMAP, SMARCA2, SMARCAD1, SMC2, SMC4, SMC5, SMCHD1, SMG1, SMG8, SMN1, SMN2, SMPDL3A, SNAP23, SNRK, SNRNP27, SNRPB, SNRPC, SNRPD1, SNRPD3, SNRPG, SNUPN, SNW1, SNX2, SNX4, SNX5, SNX6, SNX7, SOAT1, SOCS4, SP1, SP8, SPAG5, SPATA22, SPCS1, SPDL1, SPEN, SPIC, SPIN1, SPMAP2, SPPL2A, SPTLC1, SPTSSA, SQLE, SRFBP1, SRRD, SRSF1, SRSF2, SRSF7, SRSF9, SSBP1, SSU72, ST14, ST6GAL1, STEAP1B, STIL, STK17B, STMN1, STRAP, STYX, SUB1, SUCLA2, SUCLG1, SUPV3L1, SURF6, SUSD2, SUZ12, SYAP1, SYCP3, SYK, SYMPK, SYT2, TACO1, TADA2A, TAF12, TAF13, TAF1B, TAF1D, TAF4B, TAF5L, TAF6L, TAOK3, TASOR, TATDN2, TAX1BP1, TBC1D1, TBC1D23, TBC1D5, TBCA, TBCCD1, TBCE, TBCK, TBK1, TBL1XR1, TBL3, TBP, TCEA1, TCP1, TEC, TEFM, TENT2, TENT4A, TENT4B, TET1, TFAM, TFAP2C, TFB2M, TFCP2L1, TFDP1, TFIP11, TFRC, TGFBR3, TGS1, THEM4, THG1L, THOC2, THRAP3, TIAM2, TICRR, TIGAR, TIMCC, TIMM10, TIMM17A, TIMM21, TIMM22, TIMM23, TIMM50, TIMM8A, TIMM9, TIMMDC1, TIPRL, TJP2, TMCO4, TMED5, TMEM128, TMEM131L, TMEM14B, TMEM150C, TMEM154, TMEM161B, TMEM170A, TMEM183A, TMEM209, TMEM38B, TMEM41A, TMEM41B, TMEM62, TMEM69, TMEM70, TMEM87A, TMOD3, TMPO, TMX2, TMX4, TNFRSF8, TOB2, TOMM22, TOMM40, TOMM6, TOMM7, TOMM70, TOP3A, TOPBP1, TOR1B, TPCN2, TPI1, TPST2, TRA2B, TRAPPC10, TRAPPC13, TRIAP1, TRIB3, TRIM23, TRIM28, TRIM59, TRIM60, TRIM61, TRIML2, TRIP11, TRIP13, TRMT10C, TRMT6, TROAP, TRPM7, TRRAP, TRUB2, TSEN15, TSFM, TSLIG1, TSPAN13, TTC1, TTLL5, TUBA1C, TUBGCP5, TUFM, TULP4, TVP23B, TWF1, TXN, TXNDC12, TXNL4A, TXNRD1, TXNRD2, TYMS, U2SURP, UACA, UBAC2, UBASH3B, UBE2C, UBE2F, UBE2O, UBE2Q2, UBE3C, UBQLN1, UBQLN4, UBR1, UBR3, UBTD2, UCHL5, UGCG, UIMC1, UMPS, UPP1, UQCC3, UQCC4, UQCRC1, UQCRFS1, UQCRH, URB1, USF3, USP1, USP10, USP13, USP16, USP39, USP48, USP53, USP6, UTP11, UTP14A, UTP15, UTP4, UTP6, VARS1, VBP1, VDAC1, VDAC2, VDAC3, VHL, VPS26A, VPS35, VPS36, VPS4B, VRK2, VSIG10, VWA8, WAPL, WARS2, WASL, WBP11, WDR11, WDR12, WDR33, WDR36, WDR4, WDR44, WDR46, WDR47, WDR5, WDR53, WDR70, WDR76, WDR82, WDSUB1, WIPF2, WNT3, XIAP, XPNPEP3, XPO4, XPO7, XRCC6, XTBD1, YEATS4, YIPF4, YJU2, YME1L1, YPEL2, YRDC, YTHDC1, YTHDC2, YTHDF1, YTHDF2, ZBTB10, ZBTB11, ZBTB33, ZBTB35, ZC3H11A, ZC3HAV1, ZCCHC10, ZCCHC8, ZCCHC9, ZDBF2, ZDHHC23, ZDHHC7, ZFP3, ZFP42, ZFP57, ZFYVE9, ZGRF1, ZMAT2, ZMPSTE24, ZMYM1, ZNF10, ZNF100, ZNF101, ZNF106, ZNF107, ZNF114, ZNF138, ZNF146, ZNF208, ZNF232, ZNF256, ZNF257, ZNF268, ZNF273, ZNF28, ZNF283, ZNF300, ZNF304, ZNF320, ZNF326, ZNF335, ZNF350, ZNF354A, ZNF354B, ZNF394, ZNF429, ZNF43, ZNF430, ZNF432, ZNF44, ZNF440, ZNF468, ZNF473, ZNF480, ZNF490, ZNF492, ZNF493, ZNF506, ZNF511, ZNF528, ZNF534, ZNF550, ZNF552, ZNF559, ZNF566, ZNF568, ZNF569, ZNF573, ZNF576, ZNF578, ZNF586, ZNF587, ZNF587B, ZNF595, ZNF610, ZNF613, ZNF614, ZNF625, ZNF626, ZNF639, ZNF649, ZNF675, ZNF676, ZNF680, ZNF681, ZNF682, ZNF695, ZNF696, ZNF700, ZNF701, ZNF714, ZNF723, ZNF724, ZNF726, ZNF727, ZNF728, ZNF729, ZNF730, ZNF732, ZNF736, ZNF737, ZNF738, ZNF765, ZNF780B, ZNF791, ZNF793, ZNF808, ZNF823, ZNF829, ZNF844, ZNF85, ZNF875, ZNF878, ZNF880, ZNF888, ZNF98, ZNF99, ZNHIT6, ZSWIM3, ZYG11A

Column: 41467_2022_30924_MOESM3_ESM.xlsx-TimeSeries-cluster-3-Unnamed_0
Caption: fluorescence dynamics through the primed-to-naive process, and subjected them to bulk RNA-seq (Supplementary Data **1**)  Supplementary Data 1
Genes (1064): A4GALT, AACS, ABCB8, ABCC10, ABCD1, ABCF3, ABHD17A, ACAA1, ACAD9, ACAT2, ACOT7, ACSF3, ACSL4, ACTR1A, ADAMTSL5, ADAT3, ADCK5, ADI1, ADIPOR2, ADRM1, AFAP1, AFF4, AGPAT2, AKAP12, AKAP8, AKT1S1, AKTIP, ALAD, ALG3, ALKBH3, AMBRA1, ANAPC11, ANAPC13, ANAPC5, ANK2, ANKHD1-EIF4EBP3, ANKRD11, ANKRD39, ANTKMT, ANXA2, ANXA4, ANXA6, AP1B1, AP2A1, AP2M1, AP2S1, AP3D1, APAF1, APBA3, ARAP1, ARF1, ARFGAP2, ARFRP1, ARHGAP1, ARHGAP10, ARHGAP21, ARHGEF11, ARHGEF12, ARHGEF18, ARL16, ARL6IP4, ARMC6, ARMC7, ARPC1A, ARPC1B, ARPC3, ARPC4, ARPC5, ARX, ASB6, ASCC2, ASIC3, ASL, ASRGL1, ATG13, ATG2A, ATG4B, ATL3, ATOSB, ATP11A, ATP13A1, ATP5F1D, ATP5ME, ATP6AP1, ATP6AP2, ATP6V0A1, ATP6V0B, ATP6V0C, ATP6V0E1, ATP6V1D, ATP6V1E1, ATP6V1H, ATP8B2, ATRIP, ATXN1L, AUP1, AURKAIP1, AXIN2, B4GALT7, BABAM1, BABAM2, BAG1, BAG6, BAP1, BATF3, BBC3, BCAP31, BCL2L1, BCORL1, BECN1, BICRA, BIK, BLOC1S3, BOD1L1, BORCS6, BORCS8, BPNT1, BRAT1, BRCC3, BRD4, BRI3, BRMS1, BRPF1, BRPF3, BSDC1, C19orf33, C19orf47, C19orf53, C1GALT1C1, C1orf122, C1orf159, C2CD4C, C5orf15, C6orf132, CA2, CACNA1B, CACNB3, CACTIN, CALM3, CALR, CAMTA1, CAMTA2, CAP1, CAPN15, CAPNS1, CARD19, CASTOR2, CBFA2T2, CBY1, CCDC106, CCDC120, CCDC124, CCDC167, CCDC69, CCDC8, CCDC9, CCM2, CCNA1, CCND3, CCNQ, CD2BP2, CD81, CDC25B, CDC34, CDC42EP4, CDCA3, CDK16, CDK2AP2, CDK4, CDK5, CDV3, CDX1, CENATAC, CEND1, CENPM, CENPX, CEP104, CERCAM, CERS4, CFAP410, CFAP95, CFD, CGAS, CHCHD5, CHFR, CHMP1A, CHST2, CHTF8, CHURC1-FNTB, CIB1, CIMAP3, CLIC1, CLINT1, CLK1, CLN3, CLPP, CLPTM1, CLPTM1L, CLSTN1, CMC4, CMIP, CNDP2, CNOT3, COMMD3, COMMD5, COMTD1, COPE, COPG1, COPS7A, COQ4, CORO1C, CORO7, COX14, COX17, COX8A, CPLX1, CR1L, CRYBB1, CSGALNACT2, CSK, CSNK2B, CSTB, CTNNA1, CTSB, CTSL, CTU2, CYFIP1, CYSTM1, DACT1, DAG1, DCDC2, DCTN1, DCTN2, DDA1, DDX49, DDX51, DECR2, DEF8, DENND3, DERPC, DGKZ, DHCR7, DHRS7B, DHX16, DHX38, DIAPH1, DMAC1, DMAP1, DNAAF5, DNAJA1, DNAJB1, DNAJB11, DNAJC13, DNAJC4, DNMT3L, DNTTIP1, DOCK9, DOHH, DPH1, DPP9, DRG2, DSP, DSTN, DTYMK, DUSP23, DYNC2I2, EBF3, EBNA1BP2, EBP, EDC4, EDF1, EEF1AKMT4, EEFSEC, EEIG1, EHBP1L1, EIF1, EIF1AY, EIF2B1, EIF2B2, EIF3I, EIF4E2, EIF6, ELAVL3, ELK1, ELOB, ELOC, ELOF1, EMC10, EMC6, EMD, ENSA, ENTPD6, EOLA1, EOLA2, EPN1, ERC1, ERCC3, ERF, ERP44, ERV3-1-ZNF117, ERVK3-1, ESYT2, ETFB, ETHE1, EXOSC4, EXOSC6, FAAH2, FABP3, FABP7, FAF2, FAM107B, FAM120A, FAM120AOS, FAM174A, FAM174C, FAM177A1, FAM193A, FAM32A, FAM3A, FAM50A, FASN, FBRSL1, FBXL12, FBXL14, FBXL18, FBXO8, FBXO9, FBXW11, FBXW5, FCSK, FDPS, FDX2, FERRY3, FES, FGF13, FHDC1, FKBP2, FNTB, FOS, FOXM1, FOXP1, FOXP4, FRMD8, FRMPD3, FUNDC2, FURIN, FXR2, FYRD1, FZR1, G6PC3, G6PD, GAB2, GAD2, GAK, GALNT6, GAMT, GAS2L1, GAS6, GET3, GET4, GGT1, GINS2, GLI4, GLIS2, GLMP, GMIP, GMPR, GNA11, GNB1, GNB2, GOLGA8A, GOLGB1, GOLIM4, GPR137, GPR153, GPR50, GPS1, GPT2, GPX1, GPX3, GREM2, GRWD1, GSK3A, GSTA4, GSTP1, GTF2F1, GTSE1, GUCD1, GYG1, GYS1, H1-10, H2AX, HARS1, HAUS5, HCFC1, HDHD3, HEBP2, HECTD3, HECTD4, HES4, HEY2, HIGD2A, HINT1, HMG20B, HMGCS1, HOXB1, HOXB3, HPGD, HPS6, HS1BP3, HSD17B10, HSF1, HSF4, HTRA2, HYPK, IDH3G, IDI1, IFITM3, IFT172, IFT52, IK, IL34, IL6, IL6ST, IMPA1, INO80B, INO80E, INPP5K, INTS9, IP6K2, IQCE, IQCJ-SCHIP1, IQSEC1, IRAK1, IRF3, ISG15, ITFG2, ITGB5, ITLN2, ITM2C, ITPA, JAGN1, JDP2, JMJD4, JPT1, JUND, KCTD1, KCTD5, KDM2A, KDM5A, KDM6B, KHDC1, KIAA1217, KLC2, KLF7, KLF9, KLRG2, KMT2D, KMT5A, KPNA1, KSR1, KXD1, L3MBTL2, LAGE3, LAMB3, LAMTOR1, LAMTOR2, LAMTOR4, LASP1, LDLR, LENG1, LGALS1, LIMK2, LIX1L, LMAN2, LOC114841035, LPCAT3, LRFN5, LRIG3, LRRC59, LRWD1, LSM7, LY6E, LY6G5B, M6PR, MAEA, MAFG, MANF, MAP1S, MAP2K2, MAP4, MAPKAP1, MATCAP1, MAVS, MAZ, MBD2, MBD6, MCAT, MCRS1, MDFI, MEA1, MECP2, MED19, MED22, MED24, MED25, MED27, MED29, MEF2D, MELTF, MEPCE, MFAP3L, MGAT4B, MGRN1, MICA, MICOS10, MIEN1, MIF, MINK1, MISP, MKNK1, MLF2, MLLT1, MLX, MLXIP, MMAB, MMGT1, MNMIP1, MNT, MOB3A, MOGS, MORC4, MOSPD1, MOSPD3, MPC2, MPHOSPH8, MPPED2, MPRIP, MRAS, MRFAP1, MRPL20, MRPL23, MRPL27, MRPL40, MRPL41, MRPL43, MRPL49, MRPL51, MRPL53, MRPL54, MRPL55, MRPS11, MSL3, MT2A, MTCH2, MTG1, MTG2, MTHFR, MTX1, MUL1, MVD, MVK, MXRA5, MYADM, MYH7B, MYL11, MYL5, MYO1C, NAA10, NANOS1, NATD1, NBPF15, NCAPH2, NCLN, NCOA5, NCOR2, NDOR1, NDUFA1, NDUFA11, NDUFA2, NDUFA7, NDUFAF8, NDUFB1, NDUFB11, NDUFB6, NDUFB7, NDUFC1, NDUFS3, NDUFS8, NDUFV3, NECAP2, NECTIN2, NEFL, NELFE, NETO2, NFE2L1, NFKBIB, NFYC, NIN, NKIRAS2, NME2, NME6, NMRK2, NOC4L, NODAL, NOL12, NOP10, NOP9, NPLOC4, NRBP1, NRG1, NSDHL, NSFL1C, NTN1, NUBP2, NUCB1, NUDT16L1, NUDT22, NXF1, ODC1, OGDH, OLIG3, OSBPL3, OTUD5, OVCA2, P2RX4, P2RY11, PAF1, PCBP1, PCGF1, PCNX3, PCSK1, PCSK5, PCSK7, PCYT1A, PCYT2, PDCD6, PDLIM1, PDXK, PDZD11, PEDS1, PEG3, PEMT, PERP, PET100, PEX11B, PEX26, PFKL, PFN1, PGAP6, PHF2, PHLDB3, PHYHD1, PHYKPL, PI4K2B, PILRB, PIP4P1, PKIB, PKMYT1, PLA2G15, PLEKHB1, PLEKHJ1, PLIN3, PLOD1, PLPP1, PLS3, PLXNB2, PMEPA1, PMVK, PNKD, PNKP, PNMA1, POLDIP2, POLR2A, POLR2E, POLR2F, POLR2G, POLR2J, POLR2L, POMC, PPIL2, PPIP5K2, PPM1D, PPP1R11, PPP1R13L, PPP1R14B, PPP1R15A, PPP1R16A, PPP1R21, PPP1R37, PPP1R7, PPP2R1A, PPP3CC, PPP4C, PPP6R1, PQBP1, PRADC1, PRC1, PRCC, PRDX5, PRMT2, PRMT2IP, PRNP, PRODH, PRPF3, PRR14, PRR15, PSMB2, PSMB3, PSMB7, PSMC3, PSMC4, PSMC5, PSMD10, PSMD2, PSMD8, PSMD9, PSORS1C2, PTDSS2, PTGFRN, PTMS, PTPN23, PTPRN, PUF60, PURA, PUSL1, PXDC1, RAB11FIP3, RAB1B, RAB35, RAB42, RAB43, RAB5B, RAB5C, RAB7A, RAB8A, RAD52, RANBP10, RANGAP1, RAPGEF1, RASGRF2, RASSF1, RASSF7, RBM14-RBM4, RBM23, RBM3, RBM42, RETSAT, REX1BD, REXO1, RFLNB, RGP1, RHOF, RHOG, RHPN2, RIN2, RMND5B, RNASEH2C, RNF135, RNF181, RNF185, RNF207, RNF223, RNF24, RNF40, ROGDI, ROR2, RRAD, RREB1, RRP36, RRP7A, RSPRY1, RUBCN, RUNDC1, SACK1H, SAFB2, SAP30BP, SAR1B, SBNO2, SCAMP4, SCARA3, SCGB3A2, SCUBE2, SDC4, SDCCAG8, SDF2L1, SDR39U1, SEC11C, SEC24A, SEC24C, SEC61G, SELENOK, SELENOS, SELENOW, SEMA6A, SERPINB9, SERTAD3, SESN2, SETD1B, SF1, SF3A1, SF3B4, SF3B5, SGSM3, SH2B1, SH3PXD2A, SH3PXD2B, SHC2, SHISA5, SHKBP1, SIMC1, SIRT6, SLC12A2, SLC17A5, SLC25A10, SLC25A20, SLC25A22, SLC25A4, SLC2A11, SLC35A2, SLC35A4, SLC35F6, SLC36A1, SLC39A3, SLC39A7, SLC3A2, SLC41A3, SLC44A2, SLC4A8, SLC52A2, SLC6A9, SLC7A5, SLC9D1, SLITRK2, SLU7, SMAD7, SMCR8, SMIM10L2A, SMIM12, SMPD4, SNAP29, SNAPC4, SNF8, SNRNP25, SNX15, SNX18, SNX21, SNX9, SOCS1, SORT1, SOX15, SP2, SPG7, SPINK2, SPP1, SPSB3, SRCAP, SREBF2, SRM, SRP19, SRPRB, SRRT, SRSF8, SSH1, SSNA1, SSR4, ST3GAL2, STAG1, STAMBP, STK10, STK11IP, STK16, STOX2, STUB1, STX8, STXBP2, SULT1A4, SUMO3, SUPT4H1, SUPT5H, SUPT6H, SURF4, SYNGR2, SYNJ2, SZRD1, TACC1, TAF7, TANC1, TBC1D10B, TBC1D13, TBC1D17, TBC1D22A, TBC1D3, TBC1D3L, TBC1D9B, TBCB, TBX3, TCF19, TCF25, TCF7, TECR, TEDC1, TET2, TEX264, TFAP2A, TIMM13, TIMM23B, TIMM8B, TINCR, TINF2, TIPE1, TK1, TLE3, TLN2, TMA7, TMEM102, TMEM109, TMEM127, TMEM134, TMEM150A, TMEM160, TMEM248, TMEM258, TMEM37, TMEM51, TMEM53, TMEM9B, TMPRSS11E, TNIP1, TNK2, TNRC18, TNS3, TP53INP2, TPD52L2, TPM3, TPRG1L, TPRN, TRAF4, TRAK1, TRAK2, TRAPPC4, TRAPPC5, TRIM26, TRIM41, TRIM56, TRIM74, TRIM8, TRMU, TRNAU1AP, TSEN34, TSR2, TSR3, TSSC4, TUBA1B, TUBB3, TUBB4B, TUBB6, TUBGCP2, TULP3, TXLNA, TXNDC11, TXNDC15, TYK2, U2AF1L4, U2AF2, UBAC1, UBALD1, UBB, UBE2D2, UBE2J2, UBE2M, UBE2S, UBE2Z, UBE3B, UBFD1, UBL4A, UBTD1, UBTF, UBXN11, UCP2, UHRF1, UQCR10, UQCR11, UQCRQ, URM1, UROD, USF2, USP19, USP5, UXT, VAMP7, VAMP8, VAT1, VCP, VMA12, VMA22, VPS25, VPS28, VPS29, VPS37B, VPS51, VPS53, VTI1B, VWA1, WASF2, WASHC1, WASHC2A, WASHC2C, WBP2, WDR1, WDR72, WDR77, WDTC1, WNT5B, WNT9A, WRAP53, WWTR1, XBP1, XPO6, YBEY, YJEFN3, YWHAH, ZBED1, ZBED6, ZBTB18, ZBTB38, ZBTB40, ZBTB45, ZC3H3, ZC3H4, ZDHHC12, ZDHHC16, ZDHHC3, ZDHHC5, ZDHHC9, ZFAND2A, ZFPL1, ZFYVE19, ZGPAT, ZMIZ2, ZNF117, ZNF142, ZNF205, ZNF384, ZNF395, ZNF414, ZNF428, ZNF517, ZNF524, ZNF611, ZNF622, ZNF664, ZNF75A, ZNF75D, ZNF768, ZNF777, ZNF789, ZNHIT1, ZNHIT2, ZNRD2, ZSCAN18, ZXDB, ZYX, ZZEF1
